Gene lists read by software from the paper's tables and supplementary files (Rummagene). Names were converted to human gene symbols, whatever the organism studied; row order is not kept.

Genes (15): RPL10A, BCAT2, RPL22, RPL27, EIF3L, RPL11, EIF3M, RPL14, GMDS, HK2, PGM1, AGL, PGK1, HK1, PGM2
Column: 40104_2025_1315_MOESM1_ESM.pdf-3-EIF3H

Genes (13): BCAT2, HSD17B10, PTPA, MTOR, GOT2, PSAT1, GOT1, PSPH, HSPA5, DCPH1, QARS1, HSPA4, HSPA9
Column: 40104_2025_1315_MOESM1_ESM.pdf-4-BCAT2

Genes (17): STAT5B, AHCYL1, ACSS3, STAT3, OXCT1, FABP5, BDH1, PHGDH, ACAD8, FABP3, ACSS1, COQ6, GCDH, MFGE8, S100A8, GPAM, HSPA9
Column: 40104_2025_1315_MOESM1_ESM.pdf-5-HSPA9

Paper: PMC12720437
